Paper: PMC4651506 (part 1 of 4)
Source: Rummagene, which extracts columns of genes from supplementary tables. Genes are given as human symbols even where the study used another organism, and not in the table's order.

Column: pone.0143436.s002.xlsx-D15-Gene_Symbol
Caption: different stage groups. More detailed information regarding these DEGs is listed in S1 and **S2**  List of down-regulated genes compared with D12P.(XLSX)  Click here for additional data file
Genes (25): ACTB BRAF BRPF1 CCL28 FBXW11 FKBP14 FNDC1 GLRX2 GRAMD1A GRN GTF2H3 IGFBP6 LARP1 LUC7L MMP1 NCAPG NUSAP1 PREB PSPC1 PTTG1 SLC35A3 SLIT2 SPC24 TFG ZNF664

Column: pone.0143436.s002.xlsx-D30-Gene_Symbol
Caption: different stage groups. More detailed information regarding these DEGs is listed in S1 and **S2**  List of down-regulated genes compared with D12P.(XLSX)  Click here for additional data file
Genes (39): ARL6IP4 ATAT1 ATP9B BCL2L1 C6orf89 CCDC28A CCN2 CRADD DAGLA DIPK1A DMTF1 FGF7 GON4L GPT2 HIVEP1 HOGA1 KDM6B KIAA0825 KIF1A MAP6 MITF MXD4 NHERF1 NRGN NT5C1B OR1J4 PCDH15 PEX2 RRAD SH3BGR SLC37A1 STXBP6 TGFB2 TICAM2 TLE1 TMEM185A UST UVRAG ZMYM2

Column: pone.0143436.s002.xlsx-D60-Gene_Symbol
Caption: different stage groups. More detailed information regarding these DEGs is listed in S1 and **S2**  List of down-regulated genes compared with D12P.(XLSX)  Click here for additional data file
Genes (236): ABHD10 ACIN1 ACVR2A AFG2A AGL AGO2 AHSA1 ALDH8A1 ANKRD30B ANP32A ARHGEF37 ARID1A ARMH3 AUTS2 BMP5 BMPR1B BRD7 BRD8 C14orf132 C5orf15 CACNA1D CACYBP CADPS2 CCAR1 CCDC191 CCDC62 CCDC97 CCT6A CD2BP2 CDC25C CDC73 CDK11B CDK13 CDK17 CEP128 CILK1 CIPC CIRSR CNOT4 CNTRL COL14A1 COL4A3 COMMD1 CPSF6 CSTF3 CTCF CTNND1 CTR9 CYP2J2 DBT DCLK1 DCTN4 DHRS13 DMAC1 DNAAF6 DNAJA1 DNMT3A DONSON DST DUSP23 EIF3E EIF4B EPHA5 ERC2 ETFDH ETV7 EXOC3 FAM81B FAXC FKBP1A FZD6 GEMIN5 GNA12 GNAL GRIK2 GRM8 GULP1 HDAC3 HELLS HEPACAM2 HIGD2A HINT1 HMGB1 HMGB2 HNRNPC HNRNPD HSDL2 HSPE1 IER3 IGDCC4 IK IL4I1 IMMP2L IMP4 INTS3 ITGA6 JAKMIP2 KATNIP KCNG1 KMT2C KRTAP19-3 KYAT3 LARGE1 LIN37 LSR LTBP1 MACROH2A1 MAP3K5 MAP3K7 METAP2 MKRN1 MLF1 MNS1 MORC2 MRM2 MRPL1 MRPL21 MTA1 MTG2 MTMR4 MTSS1 N4BP2L2 NASP NBR1 NDUFA9 NFYA NLRC4 NR2C1 NR2F6 NRXN3 NSMCE4A NT5DC3 NUDC NUP188 NXF1 ORM1 OTUD6B OVOL2 PAF1 PARP6 PARVG PAXBP1 PIH1D1 PIK3C3 PKN2 PLAG1 PLD5 POLR1E POLR2D PPP1R3E PPP3CB PRPF31 PTPN3 PUM1 RAD50 RANBP3 RBM12B RBM14 RBM39 RIMKLB RMND5A RNF25 RNF6 RO60 RP9 RPL17 RPL21 RPL35 RPL36A RRP1B RUFY1 SEMA3A SETD2 SETD3 SF3B3 SH3BP5L SIRAL1 SLC25A6 SMAD2 SMARCA4 SMYD3 SNU13 SPEN SPHKAP SRSF1 SRSF2 SRSF7 STIP1 STK39 STRADB TADA2A TAF1B TARS1 TCF20 TCP1 TENM1 TENT2 TEX10 TFDP1 TLE1 TMCC1 TMEM8B TMSB4Y TNRC6C TOX2 TP53I11 TRAF4 TRIP12 TSC1 TSEN15 TTN TXNL1 TXNL4A UBA1 UBE2V2 USP1 WAC XPO4 XRCC6 YIPF2 YJU2B YWHAE ZCCHC10 ZFP1 ZFYVE1 ZMYM2 ZMYM4 ZNF133 ZNF146 ZNF184 ZNF317 ZNF558 ZNF574 ZNF692 ZNF79 ZRANB2

Column: pone.0143436.s002.xlsx-D90-Gene_Symbol
Caption: different stage groups. More detailed information regarding these DEGs is listed in S1 and **S2**  List of down-regulated genes compared with D12P.(XLSX)  Click here for additional data file
Genes (320): ACADL ACBD6 ACSL5 ADGB AGL AHCYL1 ALCAM AMIGO2 AMOTL1 ANAPC4 ANKRD12 APOOL ARID4B ARMH4 ATF1 ATF2 ATXN10 BAG6 BEND7 BMPR1A BORA BPTF BRINP3 BROX BTAF1 BTG1 C18orf32 C1QTNF3 C1orf122 C5orf34 C6orf89 CADPS CAPS CCDC150 CCDC17 CCN2 CD320 CD5L CDC14B CDC23 CDC50A CDH2 CDK5RAP2 CDKAL1 CEP104 CFAP161 CFAP210 CFAP263 CFAP36 CFAP77 CHD1 CHD6 CHD9 CHM CLK1 CLK4 CMTM4 COA5 COG1 COL1A1 COX16 CPSF3 CREB3L4 CTH CUX1 CYB5R1 CYP2C9 CYTH1 DCUN1D4 DIABLO DIP2B DNAJA4 DNAJC14 DNAJC8 DNAL4 DNM1L DRC2 EDAR EDEM3 EIF4A2 ELMOD2 EMX2 ENAH ENKUR ENPP2 ERBB4 ERRFI1 ESR1 ESRP2 ETV5 EVA1A FAAP20 FAF2 FAM107A FAM111B FAM149B1 FAM32A FBXW10 FIRRM FRMD6 FRY FUBP1 FUNDC1 FURIN FYTTD1 G2E3 GABPB2 GALNT1 GET3 GNA12 GNAS GNB1 GNL1 GPALPP1 GPM6B GPR107 GRID1 GSTA4 GTF2F2 H2AZ2 H2BC21 HARS1 HAUS8 HCCS HHAT HIPK2 HLCS HMGN3 HNRNPA1 HNRNPR HNRNPUL1 HOXB5 HTRA2 IFITM1 IFT52 IFT57 IGSF3 IGSF9 IL1A INPP5F IRF2 ITGA8 KCNH1 KCNK1 KCTD20 KLHL7 KRCC1 KRIT1 KTN1 LAS1L LDHB LDLR LEF1 LIG3 LINGO2 LMAN2L LRRC1 LRRC34 MAMDC2 MAP3K7 MAP6 MAPKAPK2 ME3 MEA1 MED14 MED27 MEMO1 MOG MPZL1 MRPL43 MRPS25 MTAP MTCP1 MTF2 MTMR2 MTRR NBPF9 NECAP2 NFIA NMI NUB1 NUDT21 NUP133 ODF2L OGT PABPN1 PADI2 PAFAH1B1 PAIP1 PALLD PBXIP1 PCDH15 PCED1B PCNX4 PDE4D PDRG1 PER3 PFKP PGM3 PIBF1 PLA2G7 PLCB4 PNKD PNRC1 POGZ PPA1 PPEF2 PPM1A PPP1CC PPP1R12A PPP3R1 PPP4R2 PPP4R3B PRKAG2 PRPF4 PRPS2 PSIP1 PTCHD3 PYGL QSER1 RAB22A RAB23 RAB36 RAB43 RABGAP1L RB1 RBBP4 RBBP8 RBM26 RDX RIDA RINT1 ROCK1 RPA1 RPA3 RPL11 RPL23 RPL23A RPL3 RPL35 RPL37A RPS20 RPS23 RPS25 RPS27 RPS27A RPUSD1 RSBN1 RSPH4A RSRP1 SATB1 SEC11A SEC16B SECISBP2L SENP7 SERPINB1 SF3B5 SFI1 SH3KBP1 SH3RF2 SHISAL2B SIRT3 SKA2 SKIC3 SLC33A1 SLC39A2 SLC7A3 SMIM20 SMURF1 SND1 SORBS2 SOWAHA SPACA9 SPATA18 SSH2 STAM2 STBD1 STMN1 STPG2 SUB1 TAF13 TAX1BP1 TEKT4 TENM1 TESK2 TET1 TFPT TIAL1 TMEM87A TMEM98 TNKS TP53BP1 TP53BP2 TPM3 TRIM44 TSC2 TSPAN7 UBA3 UBL5 UBTD2 USP34 USP4 VNN2 WASHC1 WDR33 YBX3 ZC3HAV1 ZCCHC8 ZDHHC2 ZFP30 ZFX ZNF143 ZNF277 ZNF280C ZNF280D ZNF502 ZNF624 ZNF804B ZNF830 ZWILCH

Column: pone.0143436.s002.xlsx-D114-Gene_Symbol
Caption: different stage groups. More detailed information regarding these DEGs is listed in S1 and **S2**  List of down-regulated genes compared with D12P.(XLSX)  Click here for additional data file
Genes (529): ABCG2 ABLIM1 ACAP2 ACBD3 ACSS2 ADAM15 ADAMTS6 ADAMTS9 ADCY10 ADD3 ADGRE1 ADGRL3 ADIPOR2 AGPAT3 AGTR1 AKAP13 AKAP7 AKR1B1 AMBRA1 ANKRA2 ANKRD27 ANKRD33 AP1G1 AP2B1 APLN APOA1 AQP4 ARHGAP25 ARHGAP5 ARHGEF12 ARID3A ARID5A ARID5B ARIH2 ARL15 ARL4C ARMCX1 ARMCX3 ARSL ASAH1 ASB3 ASH1L ATAD2B ATG4D ATP13A3 ATP2B4 ATP6AP2 ATP6V1C2 B3GAT3 B4GALT4 BAZ2A BBS4 BCAT1 BCL2 BCL2L14 BEND5 BEX3 BLNK BRD10 BTBD9 BTRC C8orf34 CAB39 CALML4 CAMK2N1 CARD6 CARMIL1 CAV1 CAVIN1 CCDC91 CCNT2 CCSER2 CD160 CD3D CDC42SE1 CDIP1 CDKL5 CEBPB CEMIP2 CEP112 CFAP299 CFAP97 CHMP4B CHMP5 CLASP2 CLDN8 CLK3 CLMN CLSTN1 CNNM4 COL18A1 COL21A1 COL24A1 COL4A5 COMT COX4I2 CPED1 CRABP1 CREG1 CRTC3 CTDSPL2 CYP1B1 CYP27A1 CYP7A1 CYTH1 CYTIP DAXX DAZAP2 DCAF7 DCDC2 DCP2 DCTN4 DDX1 DHRS3 DHRS7 DIDO1 DIP2C DIPK2B DKK1 DLC1 DLL4 DMD DNAI4 DNAJB2 DNPH1 DOCK6 DUSP16 DZANK1 EBF1 ECI1 EDNRA EDRF1 EFHC2 EFNB2 EGFLAM ELAPOR1 ELK4 ELOVL2 ELP4 ENPP4 ENTREP1 EP300 EPAS1 EPB41L4B EPHB3 EPS15 ERAP1 ERICH6B ESYT2 EXOC2 EXOSC1 EXTL3 EYA4 F2RL2 FAM13B FAM78B FBLN5 FBXL12 FBXO11 FBXO22 FBXW11 FBXW7 FCF1 FERMT1 FGD4 FGF1 FGF14 FLNB FMO1 FMO5 FNBP4 FOXJ2 FOXP1 FRAS1 FRMD3 FRMD4B FSCN1 FSTL5 FUT2 FYN FZD5 GAB1 GAPT GAS1 GATA2 GCNT1 GIPC2 GIT2 GLI2 GNA14 GNL1 GOLGA2 GON4L GOPC GPC4 GPC5 GPR160 GPRC5C GPX3 GRIA1 GRID2 GRIPAP1 GTPBP1 H1-0 HACD2 HAND2 HAPLN1 HDAC5 HECW2 HMGB3 HMGCR HOXA9 HOXD11 HOXD8 HTR7 HYI ICA1 IFIT3 IGF1R IGSF9 IKZF4 INO80C IQCB1 IQSEC1 IRF2BPL IRF6 ITGA8 JAK2 JCAD JPT1 KANK1 KAT7 KCNN3 KDM3B KERA KHDC4 KIAA1191 KIFAP3 KLC1 KLHL2 KLHL9 KMT2E KMT5B L2HGDH LAGE3 LAMA2 LAMB1 LAMB2 LARP4B LARS1 LEF1 LEMD3 LENG8 LIFR LIMCH1 LPIN2 LPL LRIG2 LRRC28 LRRC42 LUM LYSMD4 MAB21L3 MAGI1 MAGI2 MAN2C1 MAP3K14 MAPK1IP1L MAPK3 MAPKAP1 MARCHF6 MAST4 MBIP MCC MCF2L2 MECOM MED13 MED15 MED26 MED30 MEIOB MEIS1 METTL22 MFNG MFSD6 MGRN1 MGST1 MINDY2 MITF MMP2 MNS1 MOB1B MOB4 MOCS1 MORC3 MSC MTMR11 MTSS1 MYH14 MYL6 MYO10 N4BP1 NANOS1 NAP1L3 NBEA NCOA2 NDP NDRG4 NEBL NELL2 NFYC NHERF2 NHP2 NISCH NKAIN2 NKTR NOC3L NOL4 NOTCH1 NR2C1 NR2F2 NR3C2 NREP NSD3 NTRK3 NUDT16L1 NUP188 NXPE1 OAZ1 OGFR OLFM1 OLFM3 OLFML3 OPA1 OPHN1 OR2M4 OTUD1 OTUD5 OXCT1 PALLD PALM PAN3 PARD3 PARP12 PCED1A PCED1B PCGF2 PDCD6IP PDE6D PDGFRA PDSS1 PEA15 PHF6 PICALM PID1 PIGF PIGN PIK3C2A PKHD1 PLCD3 PLEKHA5 PLLP PLPP3 POFUT2 POLG2 PPM1B PPP1R12A PPP2R1B PPP6R3 PPTC7 PRDM2 PREB PRKACA PRKG1 PROC PRPF40B PTCH1 PTH1R PTK2 PTPN9 PTPRC PTPRG PTPRS PXN PYGO2 QKI RAC3 RALB RAP2C RASD2 RBM47 RCOR3 REM1 RESF1 RFX1 RGL1 RIC1 RIMS2 RNF20 ROBO1 ROR1 RPL36A RPRD1A RUNDC1 RUNX1T1 RYR2 SAMD8 SCAF11 SCAF4 SCFD2 SCYL2 SDCBP2 SEMA3G SERTAD3 SESN1 SGSM1 SHCBP1L SIK2 SLC19A3 SLC22A15 SLC25A14 SLC2A4RG SLC31A2 SLC41A1 SLC44A2 SLC60A1 SLMAP SMARCB1 SMCHD1 SMG1 SMOX SMTN SNAP91 SNAPIN SNX27 SNX29 SNX4 SNX6 SOAT1 SORCS3 SORL1 SOWAHC SOX5 SP140 SPAG9 SPARC STK33 STOM STRN3 STXBP1 STXBP5 SUN2 SWT1 SZT2 TAF5L TATDN1 TBCEL TC2N TCTN2 TENT4B TET2 TFB1M TGFB2 TGFBR3 TGM2 TGOLN2 TIGD4 TJP2 TLE1 TM2D3 TMBIM6 TMEM106B TMEM130 TMEM26 TMEM79 TMPRSS2 TNK1 TNPO3 TOR1AIP1 TRIB2 TRPM3 TTC21B TTC29 TTF1 TTLL5 TUBA4A TXNL1 UBAP1 UBB UBE2E2 UBE2O UBE2W UBR2 UBR3 UGGT2 UNC45A UNC45B UNK UPF2 UPF3B USP37 USP7 VAMP8 VPS13B VPS26A VPS53 VPS54 WASF2 WASL WDFY1 WDFY3 WNK3 WNT3 WSB1 ZBTB44 ZBTB47 ZC3H12D ZC3H13 ZFAND6 ZFYVE1 ZHX2 ZMYM6 ZNF227 ZNF382 ZNF419 ZNF423 ZNF445 ZNF567 ZYG11B

Column: pone.0143436.s002.xlsx-D15_D30-Gene_Symbol
Caption: different stage groups. More detailed information regarding these DEGs is listed in S1 and **S2**  List of down-regulated genes compared with D12P.(XLSX)  Click here for additional data file
Genes (7): ELMO3 GPT2 HDAC9 IGF1R PER1 QKI SLC71A2

Column: pone.0143436.s002.xlsx-D15_D114-Gene_Symbol
Caption: different stage groups. More detailed information regarding these DEGs is listed in S1 and **S2**  List of down-regulated genes compared with D12P.(XLSX)  Click here for additional data file
Genes (119): ABL2 ACOT7 ACTR3B ADAMTS12 ADARB1 ADCK5 AKT3 ALCAM ALG10 AMY2B ANK3 ANXA4 ATP1A2 ATP1B3 B3GNT5 BIN1 C1QTNF3 C6 CCNJ CEMIP CES3 CHRDL1 CNIH4 COPS9 CYTH1 DCP1A DHRS4 EGF EPYC ERICH3 FAAP20 FAM107B FGG FIBIN FKBP5 GLYATL2 GREB1L GRID1 GRM5 HELZ HS2ST1 IFT122 IGF1 IL1R2 IL24 ITGA8 JPH2 KCNN3 KIF3B KLHL18 KLHL7 LEO1 LPAR3 LRRC40 LRRTM3 MBD4 MECP2 MEF2A MORN4 MTCH1 MYO6 MYOM1 NBL1 NEBL NR4A2 NTNG1 NTRK3 NUP88 OGDH PARD3B PAX7 PC PCDH9 PCNP PDLIM4 PENK PHF20 PHKG2 PIGB PITPNC1 PPP1R3D RABEP1 RAP2A RFK RGS12 RIC8B RPL14 RUSC1 S100A8 SATB1 SCNN1B SIGLEC5 SLAIN1 SLC25A25 SLC2A8 SLC30A3 SLC30A5 SMAD2 SMARCD2 SOCS4 SORCS2 SOX13 SOX8 SPAG1 STIM1 TEX29 THEM5 THOC5 TMEM243 TNIK TOB1 TRIM16 TRIOBP UIMC1 USP43 WBP4 YIPF4 ZBTB17 ZFAND2A

Column: pone.0143436.s002.xlsx-D30_D114-Gene_Symbol
Caption: different stage groups. More detailed information regarding these DEGs is listed in S1 and **S2**  List of down-regulated genes compared with D12P.(XLSX)  Click here for additional data file
Genes (246): ABCA1 ABCA13 ABHD16A ABHD4 ABO ACOT13 ACOT7 ACSL1 ADAM9 ADAMTS20 ADAMTSL3 ADM AKAP9 ALCAM ALG13 ALPG ALPL AMY2B ANAPC5 ANKRD37 APOBEC3F APOBEC4 AQP11 ARHGAP15 ARID5B ASTN1 ATOH8 BAZ2B BCKDHB BCL2 BCL2L1 BEND5 BOC BTBD16 C12orf56 C19orf18 C9orf43 CADPS2 CAMK2N1 CAPN2 CAPRIN2 CBFB CC2D2B CCDC3 CCL28 CCNI CD14 CD163L1 CEP290 CHD6 CHD8 CLINT1 CNBP CNOT1 CNTN2 COBL COLGALT2 COPS9 CTBP2 CTNNA3 CYCS DDAH2 DDX24 DDX50 DGKG DHTKD1 DIP2A DIRAS3 DNAH14 DNAJC24 DNAJC6 DNM3 DPY19L1 DYM DYRK3 ENPP3 ENTPD1 FARS2 FDFT1 FDPS FGF1 FGF7 FHIT FIGNL1 FKBP5 FMNL2 FNBP4 FRG1 GLRA2 GLT1D1 GNAQ GNB5 GPC4 GPC6 GPR158 GRIP2 H2BC12 H3-3A HDDC2 HDIP1 HECW2 HIVEP2 HK3 HMGXB4 HSF2 HSPA12A HSPA4L HSPG2 HTR2C ICA1 IGF1 IL10RB IRF2 ITGB8 ITPRID2 JCHAIN JPH4 KANSL1L KCNH8 KCNN4 KCTD20 KMT5B KRIT1 LACTB LARP1B LCORL LDHC LIMCH1 LMTK3 LPAR2 LPAR3 LRBA LRIG1 LYSMD4 MAGI3 MALL MAP7 MBOAT1 MITF MPPED2 MRPL33 MRPL52 MTHFD1L MTMR8 NAAA NCALD NEK1 NFIB NFKBIA NIPBL NIPSNAP2 NMU NPHP1 NSUN6 NTRK3 NUDT13 OCLN OSTF1 PATZ1 PBX1 PCNX1 PDCL PGRMC1 PHYH PITPNC1 PLEKHA1 PMVK POLR1B PPFIBP2 PPM1B PRKACB PRKCZ PRKD1 PSD3 PSTK PTK2B PTPRG PYROXD1 QKI QTGAL RAB40B RABEP1 RALY RAP1GDS1 RASAL2 RBM25 RBM39 RBM5 RECQL RGS2 RHOBTB3 RHOT1 RNF128 RNF220 RNF31 RNF34 RPAIN S100A9 SAGE1 SANBR SCML2 SECISBP2L SH3BP4 SIAH2 SKIC3 SLC13A1 SLC24A4 SLC25A29 SLC30A3 SLC5A1 SLC75A1 SLC7A9 SLC8A1 SMC6 SPOCK1 SRPK2 SRSF11 STOX1 SYBU TADA3 TBC1D22A TBC1D9 TCEANC TCP11L2 TCTN3 TLCD3A TMCC1 TMEM243 TMEM8B TRANK1 TRIM16 TRIM2 TRIOBP TRPC1 TSPO TSR1 UNC79 WASHC3 WWOX ZFR ZNF189 ZNF236 ZNF263 ZNF436 ZNF513 ZNF618

Column: pone.0143436.s002.xlsx-D60_D114-Gene_Symbol
Caption: different stage groups. More detailed information regarding these DEGs is listed in S1 and **S2**  List of down-regulated genes compared with D12P.(XLSX)  Click here for additional data file
Genes (396): AAGAB ABCA1 ABCA8 ABCC2 ACSF3 ACSL3 ACTB ACTR8 ADAMTS20 AEBP1 AGBL2 AGGF1 AGPAT4 AKAP12 ANAPC5 ANP32E AP1B1 APOE ARHGAP17 ARHGEF3 ARHGEF37 ARID2 ARID4B ARMH4 ASH1L ATP1A1 ATP1B1 ATP8B1 ATXN7L1 B3GALNT1 BAZ2B BCAR3 BCL10 BIN1 BIRC2 BTBD9 C5orf34 C9orf40 CABIN1 CABLES1 CACNB2 CALM2 CAMK1G CAMKMT CAMTA1 CATSPERG CBFB CCDC80 CCNG2 CCNL2 CCNY CCT6B CDH13 CDH4 CDHR1 CDK15 CDKN1B CEP70 CHD2 CHMP2A CHTOP CLDN10 CLGN CMTM7 CNOT2 CNTN3 CNTN5 COL14A1 COL1A2 COL5A3 CPEB4 CPXM1 CREBBP CSNK1E CSRNP2 CSRP2 CSTF3 CUL5 CXorf38 CYB5A CYP1B1 CYTH1 DAAM1 DBN1 DDX60 DEGS2 DNAH12 DNAH7 DNAI3 DNAJC1 DOCK10 DPEP2 DPP10 DPY19L3 DUSP11 DUSP14 DYRK1A ECSIT EEF1AKMT1 EFHC2 EFNA5 EIF4EBP3 EIF4ENIF1 EMB EMP2 EMSY EPB41L4B EPHX1 EVC FAAH FAM162B FBXO34 FBXO36 FEM1B FEM1C FERMT2 FGFR2 FHIP1B FLNB FNBP1 FOXQ1 FRMPD4 FRS2 FSD1L FST FZD1 G2E3 G3BP2 GABARAPL2 GABRP GALT GAS7 GASK1B GDI2 GIT2 GLRA2 GMCL1 GNG5B GOLGA1 GPBP1 GPC5 GRAMD4 GSTA2 H2BC12 HEBP2 HES6 HEXIM1 HMGXB4 HNRNPA2B1 HSD17B7 HTRA4 IER5 IFIT1 IGK IL11RA IL17D IL1RAP INTS10 IRF2 IRF3 ITGB8 JADE1 JAZF1 KANK1 KCNH1 KCNJ3 KDM5B KDM6A KIAA0753 KIF16B KIF3A KLHL24 KMT5B KTN1 LAMA2 LCORL LENG1 LIMCH1 LMAN2L LPCAT2 LRP1B LRRC17 LRRC49 LRRC4C MAGI1 MAGOHB MAK16 MAL MAN1C1 MAP3K5 MARVELD2 MATN2 MECOM MEIS1 MFAP1 MMUT MOB1B MPDZ MRPL14 MRPL33 MSANTD2 MSS51 MTMR10 MTMR12 MTMR7 MYO9B MYSM1 N4BP1 NAALADL2 NCOA1 NEK5 NELFA NFIB NGRN NLGN1 NLK NMB NMBR NMD3 NMNAT2 NOXRED1 NPR3 NRG3 NRXN2 NUP37 NUP98 OGA OGT OSBPL6 PANK1 PARP9 PAXBP1 PCF11 PCM1 PCTP PDCD4 PDLIM4 PDS5B PDXK PECR PELI1 PER2 PHF2 PHF20 PI15 PIGF PIK3R1 PKHD1 PLD1 PLD5 PLEKHA5 PLEKHF2 PLK2 PLPP2 PLPP5 PLXNC1 PMP22 PPM1D PPM1K PPP1R12A PPP1R13B PPP1R3B PRDM5 PRICKLE2 PRKAR1A PRR16 PSD3 PSIP1 PSMB4 PSME1 PSME2 PSPH PTEN PTGFRN PTOV1 PTPRF PTPRG PTPRR PXK PXYLP1 QKI RAD21 RALGPS2 RAP1A RAP2A RBBP5 RBBP6 RBM12B RBM25 RBM39 RBM5 RCL1 RCOR1 RGS11 RGS2 RHOU RIPOR3 RMP64 RNF121 RPS19 RPS6KA1 RPS6KA5 RPTOR RTL8C RYR2 S100PBP SACM1L SALL2 SAMTOR SART1 SAT1 SEC31B SEC61A2 SELENBP1 SESTD1 SETBP1 SH2B3 SHOC2 SLC24A4 SLC39A11 SLC41A1 SLTM SMARCA5 SMC6 SORBS2 SPAST SPICE1 SPTY2D1 SREK1 SRGAP3 SRSF10 SRSF11 SRSF4 SSPN ST13 STAG2 STAM2 STAT4 STK33 STOX1 SUMO1 SWT1 SYAP1 SYNE1 SYNJ1 SYT13 TBCCD1 TBK1 TBL1X TCEAL9 TCF12 TDRD7 TET1 TET3 TEX36 TJAP1 TMBIM6 TMC4 TMEM87A TMSB4X TMTC2 TNFRSF21 TNPO2 TNRC6A TOB2 TPRG1 TRDMT1 TRIM56 TSPAN9 TTC7B TTF1 TUBB2A TUT7 UBE2D3 USP34 USP7 VAT1 VTCN1 WAPL WDFY3 WDR17 WWP1 XPO1 YTHDC1 ZBTB35 ZCCHC7 ZEB1 ZFR ZNF384 ZNF568 ZNF613 ZNF618 ZNF677 ZNF711 ZNF830 ZNRF1

Column: pone.0143436.s002.xlsx-D90-D114-Gene_Symbol
Caption: different stage groups. More detailed information regarding these DEGs is listed in S1 and **S2**  List of down-regulated genes compared with D12P.(XLSX)  Click here for additional data file
Genes (95): ACBD5 ADD3 APOBEC3F ARHGAP28 ARMCX2 ARMCX3 ATRNL1 BCL2 CAP2 CCDC117 CCDC126 CCDC15 CDC14A CDKN1B CDS1 CNBD1 CNNM3 COL1A1 COL1A2 COL3A1 COPG1 CYP1B1 CYP4F3 CYRIA DCAF6 DMD DYNC1I2 EIF4E EMB EXO5 FAM171A1 FAM78B FES FKBP5 FSTL5 FUNDC1 GBF1 GNE GTF2A1L H3-3B HDGFL3 HOXB4 HYI IFI27L2 IFI6 KCNMA1 KLF5 LNX1 LRRC57 MME MTRF1L NRG2 NUCKS1 NUDT2 OAS1 OGN ORC4 OSBPL11 P4HA2 PDS5B PIGF PIMREG PLEKHA5 PLP2 PRKCZ REPS2 RGL1 RNF114 SF3B1 SH3PXD2B SLC41A1 SNAP91 SPOCK2 SPRY3 STOM STXBP3 SYAP1 SYNPO2 SYT13 TAGLN2 TBC1D1 THRA TIAM2 TMX4 UGT2B17 WDR47 WDR62 XRCC1 ZEB1 ZFYVE16 ZNF333 ZNF350 ZNF530 ZNF582 ZNF672

Column: pone.0143436.s001.xlsx-D15-Gene_Symbol
Caption: genes in different stage groups. More detailed information regarding these DEGs is listed in **S1**  List of up-regulated genes compared with D12P.(XLSX)  Click here for additional data file
Genes (111): ABAT ABCC4 ACAT1 ACSF2 AHCYL2 ALDH1B1 ALDH7A1 ANKIB1 ARID2 ASXL2 AUH BCL9 CALML4 CASK CASP7 CCL8 CDC5L CMTR1 CNOT11 COG5 COL4A3 COQ6 CRBN CSNK1A1 CTDSP2 CXXC1 EDEM3 EMX2 EPB41L1 ERC1 FAM13C FANCL FBF1 FBXL3 FCHSD2 FHIT FNDC3B GOLGB1 GRB7 GSTA1 HACD4 INSIG2 IPCEF1 IRF1 IRF2BP2 KHNYN KMT2E KRR1 LDAF1 MBLAC1 MBNL1 MED6 MTHFD1L MYBL2 MYO5C NCOA7 NEK5 NELFB NKTR NRIP1 NSMCE2 OSBPL3 OTOA OXSM PAIP1 PHIP PNPLA6 POLR2B POLR2F PRKN PRPF39 PRPS2 PTPN22 RAB9A RAPGEF2 RARS2 RNF168 ROR1 RSBN1L SATB1 SCAF11 SEMA3D SEMA4B SHROOM2 SLC25A12 SLC25A30 SLC25A33 SLF1 SMARCAD1 SMC3 SNW1 SON SP100 SPAG9 STK38L SYMPK TAF15 TC2N TJP1 TMEM242 TOX3 TOX4 TRAF3IP2 TXLNG UBALD2 USP40 UTRN VPS4B ZFP90 ZNF148 ZNF211

Column: pone.0143436.s001.xlsx-D30-Gene_Symbol
Caption: genes in different stage groups. More detailed information regarding these DEGs is listed in **S1**  List of up-regulated genes compared with D12P.(XLSX)  Click here for additional data file
Genes (90): ACVR2A ANKRD46 ANLN ARF6 B4GALT5 BANK1 BMP2 BTG2 BZW1 C1S C2CD4A CALU CARMIL1 CASP1 CCDC88A CCL19 CCL2 CDH11 CENPF CPS1 CXCL13 CYP19A1 DCLK2 DDX39A DIXDC1 DPPA5 ENPEP EPS15 ESAM EXOC5 EXOC6B EXPH5 GAREM1 GJA5 GLRB GNAI2 GNG2 GRIN2A GTF2A1 HBE1 HBZ HEY1 HMOX1 HSD17B1 HSD17B2 IER3IP1 IFIT1 IGFBP5 INHBB JAK3 JUNB KATNBL1 LARP4 LOX LRRC15 MAP3K20 MTMR3 PALM2AKAP2 PCK1 PDLIM7 PDSS1 PID1 PLXNC1 POU2F1 PPIC PPIP5K2 PPP1R18 PRKAR2A PTPN2 RARRES2 RBM18 RPS20 SCGN SECISBP2 SERPINA7 SFRP2 SLC6A17 SPINT1 SPTLC1 STK4 SUCLG2 TLN2 TPM4 UGCG UQCRC1 VAPB VCAN VWF ZBTB2 ZNF521

Column: pone.0143436.s001.xlsx-D60-Gene_Symbol
Caption: genes in different stage groups. More detailed information regarding these DEGs is listed in **S1**  List of up-regulated genes compared with D12P.(XLSX)  Click here for additional data file
Genes (343): ABCA2 ACADSB ACAN ACO1 ADGRL2 ADGRL3 ADM ADORA3 AFM AGER ANKFY1 ANKRD2 ANKRD44 APLP2 ARF4 ARHGAP28 ARHGAP42 ARHGEF10L ARVCF ASF1B ASPH ATP13A4 ATP6V1C2 ATRAID BACH2 BBS5 BOC BSCL2 BTBD9 C19orf53 C1orf21 C2 C2CD4A CA10 CA14 CADM2 CANX CCDC7 CCL15 CCSER1 CD151 CD163 CD164 CD300A CD34 CD55 CD80 CDC14A CDC16 CDC73 CDH11 CDH8 CDK15 CEND1 CLDN5 CLEC18A CLSTN2 CNTN6 COA1 COL21A1 COL25A1 COMMD3 COP1 CPD CRIM1 CRYAB CSGALNACT1 CSN2 CSRP3 CTDSPL CTSC CUX1 CYB561D2 CYP2J2 CYP4F22 DAB2IP DCTN6 DHX37 DOCK3 DPP10 DSE DUSP10 DUSP19 EAF1 ECHDC1 EDEM2 EEF1A2 EFEMP2 EFHC1 EGLN1 EIF4EBP1 EIPR1 ELN ENOX2 ERCC5 ERLEC1 ESR2 ETV6 F2RL3 F3 FAM167B FAM219A FAM222A FAM78B FAT1 FBXO6 FHOD3 FLT1 FSHB FZD4 GABRG1 GADD45G GC GFAP GGCX GHRHR GINM1 GLUD1 GNG3 GOLM1 GPR137B GPRC5A GRIA3 HDLBP HEATR1 HLA-DOA HLA-DRB4 HPCA HPGD HSD11B1L HTR2A HTR2C IGFBP1 IGFBP7 IGSF21 IL10 IL33 IL34 ILKAP INTS4 IRF5 ITFG1 ITGA2 ITGB1 ITGB3 KCNA2 KCND2 KCNE1 KCNE3 KCNIP4 KCNK3 KCNMA1 LCLAT1 LCP1 LGALS8 LHCGR LIMS2 LMBR1 LMO4 LPP LRMDA LRP1B LTBP4 MAD1L1 MAGT1 MAP2K4 MAT2B MBP MCFD2 MED13L MFRP MILR1 MLLT10 MORN4 MTMR6 MTTP MUC15 MUC5AC MYD88 MYH8 MYH9 MYO10 MYO1F NAA30 NAGLU NAP1L1 NATD1 NCEH1 NDST4 NENF NGB NHEJ1 NIPAL1 NLRP6 NOS3 NPTX2 NR2E1 NRN1 NTF3 NTM NUP214 OCIAD2 OGDHL OLFML1 ORMDL3 PAPSS1 PARD3 PATJ PBRM1 PCDH20 PCGF5 PCGF6 PDE8B PDLIM5 PDXDC1 PFKFB4 PGAP3 PHACTR3 PHOSPHO1 PHYHD1 PIP5K1A PKIB PLA2G10 PLAAT2 PLEKHO1 PLG PLN PLTP PNOC POT1 PPP4R3A PPP4R4 PPT1 PRKAB2 PRKCA PRKCB PRKG1 PRM2 PROM1 PRRT2 PSEN2 PSMC3IP PSPH PTPN11 PUDP PYGM QSOX1 R3HDM4 RAMP1 RB1CC1 RCE1 REEP2 RER1 RGS1 RGS14 RHOB RHOG RIMBP2 RNF166 RPN1 RTN3 RXRG S100A13 S100PBP SAP30L SCD5 SCT SDC1 SDC4 SEPTIN6 SETD4 SEZ6L2 SFTPD SH3KBP1 SIDT1 SLC16A5 SLC17A5 SLC1A1 SLC22A8 SLC24A5 SLC25A17 SLC25A21 SLC27A6 SLC2A2 SLC30A9 SLC35C1 SLC41A1 SNX25 SORT1 SP7 SPOCK3 SRPRB SRPX2 SRRM2 ST8SIA2 STIL STK11 SUGCT SULT4A1 SYCP3 SYN3 SYPL1 TAFA1 TCTA TENT5C TESC TEX261 TGFBR1 TH TLR2 TMED8 TMEM14A TMEM161B TMEM201 TMEM254 TMEM59 TMEM68 TNK2 TNNI1 TOGARAM1 TPM2 TSPAN32 UBE2H UGP2 UHMK1 UPP2 UROD USP15 USP25 USP34 VAV1 VSIG4 WDR81 WNT5B XPC XPO6 XYLB YIF1A YIF1B ZNF267 ZNF541 ZNF644 ZZEF1

Column: pone.0143436.s001.xlsx-D90-Gene_Symbol
Caption: genes in different stage groups. More detailed information regarding these DEGs is listed in **S1**  List of up-regulated genes compared with D12P.(XLSX)  Click here for additional data file
Genes (367): ABCA5 ABCB11 ACSL4 ADA ADAMTS18 ADGRF1 ADRB1 AFF2 AGPAT2 AIF1L AIFM2 AK2 AKT3 AMOTL2 AOPEP AQP9 ARFGEF1 ARFGEF2 ARHGEF18 ARID3A ARMH3 ARRDC2 ARSB ASB11 ASRGL1 ATP12A ATP5PO ATP6AP1 ATP6V0E1 ATP6V1B2 ATP6V1H B3GNT6 BAIAP2L2 BBX BCAP29 BCL2L12 BLVRB BMP15 BPI BRF2 C11orf52 C1QTNF4 C1orf216 C4orf33 CACHD1 CACNA1C CACNA2D4 CAMK1 CAMK2G CAMK4 CASKIN1 CASQ2 CCDC120 CCNA1 CCNE1 CCRL2 CCS CCSER1 CD2AP CDC42BPA CDK6 CEBPA CHCHD6 CKAP2 CKMT1A CLIP1 CLN8 CMKLR2 CNGB1 CNNM4 COBL COL4A1 COMP CPN2 CPXM2 CRIP1 CRTC3 CSMD2 CSN1S1 CSTF1 CTBS CTNNAL1 CTSA CTSB CTSD CTSZ CYP11A1 CYP19A1 DAAM2 DDA1 DDB1 DHCR7 DLG1 DMRT1 DNAH10 DNAH11 DNAH14 DNAJC16 DNASE1 DOCK1 DPP6 DYNC1I1 ELF5 ELOVL1 ELOVL5 EMID1 EPHB1 EPN3 ERI2 ESRP2 ESYT2 F2RL1 F9 FAM163A FAN1 FASN FAT1 FBN2 FCF1 FCRL1 FDX1 FDXR FITM1 FNDC3B FOLR1 FOXO3 FSTL5 GALM GATA3 GATB GDPD2 GGA2 GGCT GGT6 GLA GNA15 GNS GPAM GPR149 GPR158 GPRC5B GRAMD2A GRPEL2 GTF2B HADHB HAND2 HCRTR2 HDAC6 HENMT1 HHIP HMCN1 HMGB3 HPSE HS1BP3 HSD11B1 HYAL1 IFNLR1 IGF2 IGFBP7 IL2RG IPMK IQCK IQGAP3 IRX3 ITCH KCNE1 KIAA1755 LGALS4 LHFPL2 LLGL2 LOXL1 LRBA LYST MAP2K1 MAPK12 MAPK14 MAPK4 MFSD11 MICU2 MIOX MPP7 MPV17L2 MTPAP MYL11 MYLIP MYO18A MYOM2 MYOZ1 NEB NELL1 NEO1 NIT1 NPC1 NRG3 NSF NT5DC1 NUDT12 OGDHL OMG OSBPL8 OSGIN1 PACSIN2 PAG1 PAK3 PAK6 PARD3B PATJ PAX5 PCDH7 PCLO PCSK5 PCSK6 PDE3A PDE4D PDP2 PEG10 PEX13 PGA5 PGAM1 PID1 PIEZO1 PINK1 PLA2R1 PLAC1 PLAG1 PLBD2 PLCXD2 PLEKHF1 PLPP7 PLPPR5 PMEL POGLUT3 POR POU6F1 PPARGC1B PPM1E PPM1F PPP1R13L PPP1R14C PPP2R2B PRICKLE4 PRKACB PSD2 PSEN1 PTOV1 PTPN21 R3HCC1L RAB11A RAB11FIP1 RAB3B RANBP2 RASSF6 RBKS RCAN1 RDH16 RGS3 RHOB RHOT1 RIPOR1 RNASE1 RPL10A RPP38 RPS6KC1 RRAGD RSBN1L RTL6 RUFY3 SAMD12 SCN2A SERINC2 SERPINA1 SESN1 SGCE SHANK1 SHROOM3 SIK2 SIK3 SIRT2 SIX4 SLAMF6 SLC12A9 SLC13A4 SLC23A2 SLC24A3 SLC25A13 SLC25A38 SLC2A3 SLC37A2 SLC38A1 SLC38A11 SLC39A4 SLC40A1 SLC44A2 SLC49A4 SLC66A1 SLC9A6 SLCO1A2 SLCO2A1 SLN SMAD6 SMAD9 SMC1A SMPD2 SMPDL3A SNX11 SNX12 SNX3 SNX7 SNX9 SPC25 SPHK1 SPINDOC SPMIP2 SRARP SSMEM1 STAR STARD3 STAU2 STK26 STX12 SWAP70 TAF11 TAF3 TAOK2 TARS1 TBC1D10B TBL1X TEAD1 THBD THEMIS TIE1 TIMP4 TJP3 TKFC TLCD1 TM4SF1 TM7SF2 TMEM109 TMEM130 TMEM245 TMTC2 TNNC1 TNPO3 TOX2 TOX3 TPST1 TRAPPC13 TRIM34 TSPAN31 TTN TYRO3 TYSND1 UBE2E1 UBL3 UNC5B USP22 USP46 UTY VGLL3 VPS18 WASF1 WWC3 XYLT1 XYLT2 YWHAH ZNF2 ZNF98
